Paper: PMC12825773
Source: Rummagene, which extracts columns of genes from supplementary tables. Genes are given as human symbols even where the study used another organism, and not in the table's order.

Column: js9-112-1318.nxml-Table_5-Mutant_genes
Genes (10): PIK3CA, NSD1, NRG1, ATRX, ERBB2, TP53, MAP3K1, MLH3, WRN, ARID2

Column: js9-112-1318.nxml-Table_5-Amplified_genes
Genes (10): CCND1, ZNF217, TOP2A, AURKB, MDM2, FGF19, CCNE1, MYC, GNAS, ERBB2
